Paper: PMC8377503
Source: Rummagene, which extracts columns of genes from supplementary tables. Genes are given as human symbols even where the study used another organism, and not in the table's order.

Column: Table_1.XLSX-Sheet1-Primer_sequences_of_eight_glycolysis_related_genes
Caption: 3-phosphate dehydrogenase (GAPDH) was used to normalize gene expression. Primer sequences are listed in **Supplementary Table 1**  Primer sequences of eight glycolysis related genes  Click here for additional data file
Genes (8): STC2, ENO3, PMM2, PPP2CB, CHPF2, PGM2, P4HA1, PPARGC1A

Column: fcell-09-684322.nxml--Multivariate_cox_analysis
Caption: clinical outcomes. Eight hub GRGs were independent predictors in COAD patients (Figure 3D and **Table 2**)  Glycolysis related genes Multivariate Cox regression resultsGRGsPPP2CBPGM2PPARGC1AEN03PMM2P4HA1STC2CHPF2
Genes (7): PPP2CB, PGM2, CHPF2, PMM2, STC2, P4HA1, PPARGC1A
